Gene lists read by software from the paper's tables and supplementary files (Rummagene). Names were converted to human gene symbols, whatever the organism studied; row order is not kept.

Genes (15): BGLAP, CD163, CD4, CD80, CD86, CHST11, CHST12, CHST3, FAM20B, GAPDH, IDO1, IL10, IL6, MRC1, TNFAIP6
Column: main.nxml--Gene_name
Caption: of TiO2 surface using WDS analysis. WDS-spectrum quantification of individual elements is shown in **Table 1**  Weight % and Atomic % of components on Ti-MS and Ti-Al disks by SEM-WDSGAPDHRunx2ALPCol-IaOCNIDOIL-6IL-10TSG-6CD4CD25CD80CD86CD163CD206FoxP3FAM20BXylT-1XylT-2CHST11CHST12D4ST-1C6ST-1

Paper: PMC10658208
